Paper: PMC10721263
Source: Rummagene, which extracts columns of genes from supplementary tables. Genes are given as human symbols even where the study used another organism, and not in the table's order.

Column: jciinsight-8-165268-s010.xlsx-Figure6-Unnamed_5
Caption: Supporting data values
Genes (141): ACKR1 ALCAM APLNR AXL C3AR1 CADM1 CALCRL CAP1 CCR1 CCR6 CCR7 CD22 CD226 CD274 CD28 CD34 CD36 CD4 CD40 CD44 CD47 CD55 CD6 CD72 CD74 CD8A CD8B CD99 CD99L2 CDH1 CDH11 CDH2 CDH5 CEACAM1 CEACAM5 CLDN11 CMKLR1 CSF1R CTLA4 CX3CR1 CXCR3 CXCR4 CXCR6 DAG1 DSC3 DSG2 EDNRA EDNRB EGFR EPHA2 EPHA4 EPHB2 EPHB3 EPHB4 EPHB6 ESAM F11R F2R FGFR1 FGFR3 FGFR4 FLT1 FPR1 FZD1 FZD4 FZD5 FZD6 FZD7 GLG1 HAVCR2 ICAM1 ICAM2 ICOS IGF1R IGF2R INSR JAG1 JAM2 KDR KIT KLRB1 KLRC1 KLRG1 LILRB1 LILRB3 LRP1 LTBR MARCO MCAM MET MPZL1 MRC1 NOTCH1 NOTCH2 NOTCH3 NOTCH4 NUCLEOLIN OCLN PARD3 PDCD1 PDGFRA PDGFRB PECAM1 PILRA PLXNA1 PLXNA2 PLXNA3 PLXNA4 PLXNB1 PLXNB2 PLXNC1 PLXND1 PODXL PTPRC PTPRM PVR SCTR SDC1 SDC2 SDC3 SDC4 SELE SELL SELP SORT1 SPN TEK TGFBR2 TIGIT TLR4 TNFRSF10A TNFRSF12A TNFRSF13B TNFRSF13C TNFRSF14 TNFRSF17 TNFRSF1A TNFRSF1B TYRO3 VCAM1 XCR1

Column: jciinsight-8-165268-s010.xlsx-Figure6-Unnamed_10
Caption: Supporting data values
Genes (72): ADGRE5 AGRN ALCAM APP BTLA CALCR CD22 CD226 CD274 CD34 CD40 CD46 CD6 CD80 CD86 CD96 CD99 CDH1 CDH5 CHDH CRYGC CSPG4 EGF ESAM F11R FCER2 FN1 GRN HGF ICOS IGF1 IL10 IL16 IL1A IL2 IL6 ITGB2 KIT LCK LIFR MIF MPZ NAMPT OCLN OSM PDCD1LG2 PECAM1 PROS1 PTN PTPRC PTPRM PVR RELN RNASE2 SCGB3A2 SCT SELE SELL SELPLG SEMA3B SEMA3F SPP1 THBS1 THY1 TIGIT TNF TNFSF10 TNFSF12 TNFSF13B TNFSF14 VEGFA VTN

Column: jciinsight-8-165268-s010.xlsx-FigureS4-Unnamed_8
Caption: Supporting data values
Genes (191): ACKR1 ADCYAP1 AGR2 AIF1 AKR1C2 APOC1 AQP1 ASPM ATP1B1 BANK1 BCL11B BGN BPIFA1 C1QA C1QB C1QC C4BPA C5AR1 CAPS CCDC17 CCDC170 CCDC40 CCL18 CCL4 CCL5 CD2 CD22 CD34 CD79A CD8A CENPF CFAP210 CFAP251 CFAP276 CIMAP3 CIMIP1 CLDN2 CMBL CNOT6L COL1A1 COL1A2 COL3A1 CP CPA3 CRTAM CSF3R CST7 CTLA4 CTSB CTSH CX3CR1 CXCL14 CXCL8 CXCR4 DCN DMBT1 DNAH12 DNAH5 DUSP4 ECRG4 EGLN3 EPAS1 EREG FCGR3A FCGR3B FGA FGB FGFBP2 FGG FN1 FOXP3 FTL G0S2 GATA2 GNLY GPNMB GPR183 GZMA GZMB GZMH HLA-DPA1 HLA-DPB1 HLA-DQA1 HLA-DQB2 HLA-DRA HMGB2 HP HPGD HSPH1 ICOS IFNG IGFBP7 IKZF2 IL1B IL2RA IL33R IL7R IRF4 IRF8 JCHAIN KIT KLRD1 KRT5 KRT7 KRT81 LRRIQ1 LUM LY9 MAF MATN1 MEF2C MGP MKI67 MMP2 MPEG1 MRC1 MS4A1 MS4A2 MS4A6A MT1E MT1F MT1G MT1X MT2A MUC13 MUC5AC NAPSA NCOR2 NKG7 NPC2 NUSAP1 ODAD1 OLR1 PAX5 PECAM1 PGC PIGR PLAC8 PLAUR PLEK PLVAP PRF1 RALGPS2 RAMP2 REG1A RNASE1 RSPH1 RTKN2 S100A6 S100A8 S100P SCGB3A2 SFTA2 SFTPA1 SFTPA2 SFTPB SFTPC SLC30A1 SLC34A2 SMIM14 SOD2 SPARC SPARCL1 SPEF2 SPINK1 SPMIP6 SPOCK2 SPON2 SPP1 STMN1 TBC1D4 TCF4 TESC THBD TIGIT TNFRSF13C TNFRSF9 TOP2A TPPP3 TPSAB1 TPSB2 TPX2 TRIB1 TSPAN1 TUBB TYMS VWA3A VWA5A VWF ZBTB10 ZFP36L2

Column: jciinsight-8-165268-s010.xlsx-FigureS7-Unnamed_5
Caption: Supporting data values
Genes (78): ANGPTL4 BMP5 CADM1 CCL3 CCL3L3 CCL5 CD22 CD96 CD99 CEACAM1 CLEC2B COL1A1 COL1A2 COL4A1 COL4A2 COL6A1 COL6A2 COL6A3 COL9A2 CXCL1 DLL4 DSC2 EDN1 EFNA1 EFNA4 EFNA5 EFNB2 FGF7 FN1 GAS6 GRN HLA-DMA HLA-DMB HLA-DOA HLA-DOB HLA-DQA2 HLA-DQB1 ICAM1 IFNG IGF1 IL1B ITGB2 JAG1 JAG2 KITLG LAMA2 LAMA3 LAMA4 LAMA5 LAMB1 LAMB2 LAMB3 LAMC1 LAMC2 LIF MDK OCLN OSM POSTN PROS1 PTN PTPRC PVR SEMA3B SEMA3C SEMA4A SEMA4C SEMA6A SEMA7A SPP1 TGFA TGFB1 TGFB3 TIGIT TNF TNFSF10 WNT2 WNT7B

Column: jciinsight-8-165268-s010.xlsx-FigureS7-Unnamed_6
Caption: Supporting data values
Genes (45): ACKR1 AXL CADM1 CCR1 CD22 CD4 CD44 CD99L2 CDH11 CDH5 CEACAM5 DAG1 DSG2 EDNRA EGFR EPHA2 EPHA4 EPHB1 EPHB2 EPHB4 FGFR1 ICAM1 IGF1R ITGAL KIT KLRB1 LRP1 MRC1 NOTCH2 OCLN PLXNA2 PLXNB1 PLXNB2 PLXND1 PTPRC PVR SDC1 SDC2 SDC3 SDC4 SORT1 SPN TIGIT TNFRSF10A TNFRSF1B
